Paper: PMC3282182
Gene lists read by software from the paper's tables and supplementary files (Rummagene). Names were converted to human gene symbols, whatever the organism studied; row order is not kept.

Column: v1.xml-Table_1-Unnamed_11
Genes (73): ADAMTS14, ADAMTS2, AKAP6, ANK3, ANKFN1, ASPH, BCKDHB, BEST3, BTC, CACNA2D3, CAMK1D, CAMK4, CCBE1, CD9, CDH13, CDH23, CDYL2, CNTN4, CNTN5, COL15A1, CRYL1, CSMD1, CUX2, DNM3, EBF3, FAM107A, FER1L6, GPATCH2, GPC5, GRM7, HDGFL1, HNF4A, IRF2, JAKMIP1, KCNMA1, KIF6, KRT71, LINGO2, LRRK1, MTARC2, MTCL1, MYH9, MYO18B, NEDD4L, NEIL3, OSGIN1, PAPLN, PDXP, PLCB1, PLSCR1, PRSS55, PSD3, RPH3A, RPS6KA2, RTN1, SCN8A, SCN9A, SMYD3, ST8SIA3, SYT9, TBATA, TBC1D1, THSD7A, TJP2, TMEFF2, TMEM9, TRPM1, UNC93A, UROC1, UROS, UTP25, WLS, ZNF160
